Paper: PMC5008454
Source: Rummagene, which extracts columns of genes from supplementary tables. Genes are given as human symbols even where the study used another organism, and not in the table's order.

Column: v1.xml-Table_1-Gene
Genes (7): ACYP2 CTC1 NAF1 RTEL1 STN1 TERT ZNF208
